Gene lists read by software from the paper's tables and supplementary files (Rummagene). Names were converted to human gene symbols, whatever the organism studied; row order is not kept.

Genes (7): SHOX2 SLCO1A2 TCF25 TINAGL1 TRIM27 UBE2V1 ZNF143
Column: pone.0123047.s004.xlsx-Table_S3_C5_BP_trt_5_-_trt_0-Unnamed_736
Caption: Romer Biological Process gene set analysis comparing 5 mg/kg morphine (trt5) to control (trt0).(XLSX)  Click here for additional data file

Genes (7): SHROOM2 SLCO1B1 TCF3 TLK1 TRIM28 UBE2V2 ZNF146
Column: pone.0123047.s004.xlsx-Table_S3_C5_BP_trt_5_-_trt_0-Unnamed_737
Caption: Romer Biological Process gene set analysis comparing 5 mg/kg morphine (trt5) to control (trt0).(XLSX)  Click here for additional data file

Genes (7): SHROOM4 SLCO1B3 TCF4 TM9SF2 TRNAU1AP UBN1 ZNF148
Column: pone.0123047.s004.xlsx-Table_S3_C5_BP_trt_5_-_trt_0-Unnamed_738
Caption: Romer Biological Process gene set analysis comparing 5 mg/kg morphine (trt5) to control (trt0).(XLSX)  Click here for additional data file

Genes (7): SIAH1 SLCO2A1 TCF7 TMED10 TSC1 UBP1 ZNF157
Column: pone.0123047.s004.xlsx-Table_S3_C5_BP_trt_5_-_trt_0-Unnamed_739
Caption: Romer Biological Process gene set analysis comparing 5 mg/kg morphine (trt5) to control (trt0).(XLSX)  Click here for additional data file

Genes (7): SIM1 SLN TCF7L2 TMX1 TSC22D3 UBTF ZNF174
Column: pone.0123047.s004.xlsx-Table_S3_C5_BP_trt_5_-_trt_0-Unnamed_740
Caption: Romer Biological Process gene set analysis comparing 5 mg/kg morphine (trt5) to control (trt0).(XLSX)  Click here for additional data file

Genes (7): SIM2 SMAD3 TCFL5 TNF TSPYL2 UHRF1 ZNF177
Column: pone.0123047.s004.xlsx-Table_S3_C5_BP_trt_5_-_trt_0-Unnamed_741
Caption: Romer Biological Process gene set analysis comparing 5 mg/kg morphine (trt5) to control (trt0).(XLSX)  Click here for additional data file

Genes (7): SIRT2 SMG1 TEAD4 TNFSF14 TSSK4 UIMC1 ZNF189
Column: pone.0123047.s004.xlsx-Table_S3_C5_BP_trt_5_-_trt_0-Unnamed_742
Caption: Romer Biological Process gene set analysis comparing 5 mg/kg morphine (trt5) to control (trt0).(XLSX)  Click here for additional data file

Genes (7): SIX1 SMG5 TFAM TNNT2 TWIST1 UPF1 ZNF202
Column: pone.0123047.s004.xlsx-Table_S3_C5_BP_trt_5_-_trt_0-Unnamed_743
Caption: Romer Biological Process gene set analysis comparing 5 mg/kg morphine (trt5) to control (trt0).(XLSX)  Click here for additional data file

Genes (7): SIX3 SMG6 TFAP2A TNPO1 TWIST2 UTF1 ZBTB18
Column: pone.0123047.s004.xlsx-Table_S3_C5_BP_trt_5_-_trt_0-Unnamed_744
Caption: Romer Biological Process gene set analysis comparing 5 mg/kg morphine (trt5) to control (trt0).(XLSX)  Click here for additional data file

Genes (7): SIX6 SMG7 TFAP2B TOM1 UBB VDR ZNF24
Column: pone.0123047.s004.xlsx-Table_S3_C5_BP_trt_5_-_trt_0-Unnamed_745
Caption: Romer Biological Process gene set analysis comparing 5 mg/kg morphine (trt5) to control (trt0).(XLSX)  Click here for additional data file

Genes (7): SLIT1 SNAP23 TFAP2C TOMM20 UBE2D1 VEZF1 ZNF254
Column: pone.0123047.s004.xlsx-Table_S3_C5_BP_trt_5_-_trt_0-Unnamed_746
Caption: Romer Biological Process gene set analysis comparing 5 mg/kg morphine (trt5) to control (trt0).(XLSX)  Click here for additional data file

Genes (7): SLIT2 SNAP25 TFAP4 TOMM22 UBE2N VHL ZNF263
Column: pone.0123047.s004.xlsx-Table_S3_C5_BP_trt_5_-_trt_0-Unnamed_747
Caption: Romer Biological Process gene set analysis comparing 5 mg/kg morphine (trt5) to control (trt0).(XLSX)  Click here for additional data file

Genes (7): SLIT3 SNAP29 TFB2M TOMM34 UBE2V1 VPS4B ZNF274
Column: pone.0123047.s004.xlsx-Table_S3_C5_BP_trt_5_-_trt_0-Unnamed_748
Caption: Romer Biological Process gene set analysis comparing 5 mg/kg morphine (trt5) to control (trt0).(XLSX)  Click here for additional data file

Genes (7): SMN1 SNAPIN TFCP2 TONSL UBE2V2 VPS72 ZNF281
Column: pone.0123047.s004.xlsx-Table_S3_C5_BP_trt_5_-_trt_0-Unnamed_749
Caption: Romer Biological Process gene set analysis comparing 5 mg/kg morphine (trt5) to control (trt0).(XLSX)  Click here for additional data file

Genes (7): SMAD2 SNCAIP TFDP1 TP53 UBN1 WRNIP1 ZNF282
Column: pone.0123047.s004.xlsx-Table_S3_C5_BP_trt_5_-_trt_0-Unnamed_750
Caption: Romer Biological Process gene set analysis comparing 5 mg/kg morphine (trt5) to control (trt0).(XLSX)  Click here for additional data file

Genes (7): SMARCA1 SNX1 TGFB1 TPR UBP1 WWP1 ZNF345
Column: pone.0123047.s004.xlsx-Table_S3_C5_BP_trt_5_-_trt_0-Unnamed_751
Caption: Romer Biological Process gene set analysis comparing 5 mg/kg morphine (trt5) to control (trt0).(XLSX)  Click here for additional data file

Genes (7): SMPD1 SNX2 TGFB1I1 TRAK1 UBTF XRCC6 ZNF35
Column: pone.0123047.s004.xlsx-Table_S3_C5_BP_trt_5_-_trt_0-Unnamed_752
Caption: Romer Biological Process gene set analysis comparing 5 mg/kg morphine (trt5) to control (trt0).(XLSX)  Click here for additional data file

Genes (7): SMTN SNX3 TGIF1 TRAM1 UHRF1 YAF2 ZNF350
Column: pone.0123047.s004.xlsx-Table_S3_C5_BP_trt_5_-_trt_0-Unnamed_753
Caption: Romer Biological Process gene set analysis comparing 5 mg/kg morphine (trt5) to control (trt0).(XLSX)  Click here for additional data file

Genes (7): SMURF1 SNX4 THG1L TRAPPC10 UIMC1 YBX2 ZNF354A
Column: pone.0123047.s004.xlsx-Table_S3_C5_BP_trt_5_-_trt_0-Unnamed_754
Caption: Romer Biological Process gene set analysis comparing 5 mg/kg morphine (trt5) to control (trt0).(XLSX)  Click here for additional data file

Genes (7): SNAI2 SORBS1 THRA TRAT1 UPF1 YWHAH ZNF367
Column: pone.0123047.s004.xlsx-Table_S3_C5_BP_trt_5_-_trt_0-Unnamed_755
Caption: Romer Biological Process gene set analysis comparing 5 mg/kg morphine (trt5) to control (trt0).(XLSX)  Click here for additional data file

Genes (7): SNCA SORL1 THRAP3 TRIP6 UTF1 YY1 ZNF396
Column: pone.0123047.s004.xlsx-Table_S3_C5_BP_trt_5_-_trt_0-Unnamed_756
Caption: Romer Biological Process gene set analysis comparing 5 mg/kg morphine (trt5) to control (trt0).(XLSX)  Click here for additional data file

Genes (7): SNRK SPACA3 TIAL1 TRNT1 VDR ZBTB16 ZNF423
Column: pone.0123047.s004.xlsx-Table_S3_C5_BP_trt_5_-_trt_0-Unnamed_757
Caption: Romer Biological Process gene set analysis comparing 5 mg/kg morphine (trt5) to control (trt0).(XLSX)  Click here for additional data file

Genes (7): SNTG2 SPTBN2 TMF1 TRPA1 VEZF1 ZBTB32 ZNF45
Column: pone.0123047.s004.xlsx-Table_S3_C5_BP_trt_5_-_trt_0-Unnamed_758
Caption: Romer Biological Process gene set analysis comparing 5 mg/kg morphine (trt5) to control (trt0).(XLSX)  Click here for additional data file

Genes (7): SOCS5 SPTBN4 TNF TRPC1 VHL ZBTB38 ZNF593
Column: pone.0123047.s004.xlsx-Table_S3_C5_BP_trt_5_-_trt_0-Unnamed_759
Caption: Romer Biological Process gene set analysis comparing 5 mg/kg morphine (trt5) to control (trt0).(XLSX)  Click here for additional data file

Genes (7): SOD1 SQSTM1 TNFRSF1A TRPC3 VPS4B ZEB1 ZNF74
Column: pone.0123047.s004.xlsx-Table_S3_C5_BP_trt_5_-_trt_0-Unnamed_760
Caption: Romer Biological Process gene set analysis comparing 5 mg/kg morphine (trt5) to control (trt0).(XLSX)  Click here for additional data file

Genes (7): SOX11 SRGN TNP1 TRPC4 VPS72 ZFHX3 ZNF76
Column: pone.0123047.s004.xlsx-Table_S3_C5_BP_trt_5_-_trt_0-Unnamed_761
Caption: Romer Biological Process gene set analysis comparing 5 mg/kg morphine (trt5) to control (trt0).(XLSX)  Click here for additional data file

Genes (7): SOX14 SRI TP53 TRPC4AP WRNIP1 ZBTB14 ZNHIT3
Column: pone.0123047.s004.xlsx-Table_S3_C5_BP_trt_5_-_trt_0-Unnamed_762
Caption: Romer Biological Process gene set analysis comparing 5 mg/kg morphine (trt5) to control (trt0).(XLSX)  Click here for additional data file

Genes (6): SOX15 SRSF10 TP63 TRPC5 WWP1 ZFPM2
Column: pone.0123047.s004.xlsx-Table_S3_C5_BP_trt_5_-_trt_0-Unnamed_763
Caption: Romer Biological Process gene set analysis comparing 5 mg/kg morphine (trt5) to control (trt0).(XLSX)  Click here for additional data file

Genes (6): SOX3 SRSF12 TP73 TRPC6 XRCC6 ZHX1
Column: pone.0123047.s004.xlsx-Table_S3_C5_BP_trt_5_-_trt_0-Unnamed_764
Caption: Romer Biological Process gene set analysis comparing 5 mg/kg morphine (trt5) to control (trt0).(XLSX)  Click here for additional data file

Genes (6): SOX8 SSR1 TRA2A TRPM2 YAF2 ZHX2
Column: pone.0123047.s004.xlsx-Table_S3_C5_BP_trt_5_-_trt_0-Unnamed_765
Caption: Romer Biological Process gene set analysis comparing 5 mg/kg morphine (trt5) to control (trt0).(XLSX)  Click here for additional data file

Genes (6): SPARC SSR2 TRA2B TRPM3 YBX2 ZHX3
Column: pone.0123047.s004.xlsx-Table_S3_C5_BP_trt_5_-_trt_0-Unnamed_766
Caption: Romer Biological Process gene set analysis comparing 5 mg/kg morphine (trt5) to control (trt0).(XLSX)  Click here for additional data file

Genes (6): SPEG STAB1 TRAK1 TRPS1 YWHAH ZMIZ2
Column: pone.0123047.s004.xlsx-Table_S3_C5_BP_trt_5_-_trt_0-Unnamed_767
Caption: Romer Biological Process gene set analysis comparing 5 mg/kg morphine (trt5) to control (trt0).(XLSX)  Click here for additional data file

Genes (6): SPG7 STAB2 TRAPPC2 TRPV5 YY1 ZMYND11
Column: pone.0123047.s004.xlsx-Table_S3_C5_BP_trt_5_-_trt_0-Unnamed_768
Caption: Romer Biological Process gene set analysis comparing 5 mg/kg morphine (trt5) to control (trt0).(XLSX)  Click here for additional data file

Genes (6): SPHK1 STAP1 TRERF1 TSC1 ZBTB16 ZNF136
Column: pone.0123047.s004.xlsx-Table_S3_C5_BP_trt_5_-_trt_0-Unnamed_769
Caption: Romer Biological Process gene set analysis comparing 5 mg/kg morphine (trt5) to control (trt0).(XLSX)  Click here for additional data file

Genes (6): SPI1 STARD3 TRIM22 TSC2 ZBTB32 ZNF143
Column: pone.0123047.s004.xlsx-Table_S3_C5_BP_trt_5_-_trt_0-Unnamed_770
Caption: Romer Biological Process gene set analysis comparing 5 mg/kg morphine (trt5) to control (trt0).(XLSX)  Click here for additional data file

Genes (6): SPINK5 STEAP2 TRIM24 TSPO ZBTB38 ZNF146
Column: pone.0123047.s004.xlsx-Table_S3_C5_BP_trt_5_-_trt_0-Unnamed_771
Caption: Romer Biological Process gene set analysis comparing 5 mg/kg morphine (trt5) to control (trt0).(XLSX)  Click here for additional data file

Genes (6): SPOCK1 STIM1 TRIM27 TTPA ZEB1 ZNF148
Column: pone.0123047.s004.xlsx-Table_S3_C5_BP_trt_5_-_trt_0-Unnamed_772
Caption: Romer Biological Process gene set analysis comparing 5 mg/kg morphine (trt5) to control (trt0).(XLSX)  Click here for additional data file

Genes (6): SPON2 STIM2 TRIM28 UCP1 ZFHX3 ZNF157
Column: pone.0123047.s004.xlsx-Table_S3_C5_BP_trt_5_-_trt_0-Unnamed_773
Caption: Romer Biological Process gene set analysis comparing 5 mg/kg morphine (trt5) to control (trt0).(XLSX)  Click here for additional data file

Genes (6): SPP2 STON1 TRIM29 UCP2 ZBTB14 ZNF174
Column: pone.0123047.s004.xlsx-Table_S3_C5_BP_trt_5_-_trt_0-Unnamed_774
Caption: Romer Biological Process gene set analysis comparing 5 mg/kg morphine (trt5) to control (trt0).(XLSX)  Click here for additional data file

Genes (6): SPRR1A STON2 TRIP11 UCP3 ZFPM2 ZNF177
Column: pone.0123047.s004.xlsx-Table_S3_C5_BP_trt_5_-_trt_0-Unnamed_775
Caption: Romer Biological Process gene set analysis comparing 5 mg/kg morphine (trt5) to control (trt0).(XLSX)  Click here for additional data file

Genes (6): SPRR1B STRADA TRIP13 UHMK1 ZHX1 ZNF189
Column: pone.0123047.s004.xlsx-Table_S3_C5_BP_trt_5_-_trt_0-Unnamed_776
Caption: Romer Biological Process gene set analysis comparing 5 mg/kg morphine (trt5) to control (trt0).(XLSX)  Click here for additional data file

Genes (6): SPRY2 STRADB TRIP4 UPF1 ZHX2 ZNF202
Column: pone.0123047.s004.xlsx-Table_S3_C5_BP_trt_5_-_trt_0-Unnamed_777
Caption: Romer Biological Process gene set analysis comparing 5 mg/kg morphine (trt5) to control (trt0).(XLSX)  Click here for additional data file

Genes (6): SRD5A2 STX12 TRNT1 UPF2 ZBTB18 ZHX3
Column: pone.0123047.s004.xlsx-Table_S3_C5_BP_trt_5_-_trt_0-Unnamed_778
Caption: Romer Biological Process gene set analysis comparing 5 mg/kg morphine (trt5) to control (trt0).(XLSX)  Click here for additional data file

Genes (6): RO60 SRGN STX16 USE1 ZMIZ2 ZNF24
Column: pone.0123047.s004.xlsx-Table_S3_C5_BP_trt_5_-_trt_0-Unnamed_779
Caption: Romer Biological Process gene set analysis comparing 5 mg/kg morphine (trt5) to control (trt0).(XLSX)  Click here for additional data file

Genes (6): SRI STX18 TRPS1 UXT ZMYND11 ZNF254
Column: pone.0123047.s004.xlsx-Table_S3_C5_BP_trt_5_-_trt_0-Unnamed_780
Caption: Romer Biological Process gene set analysis comparing 5 mg/kg morphine (trt5) to control (trt0).(XLSX)  Click here for additional data file

Genes (6): ST8SIA2 STX1A TSC22D1 VAMP3 ZNF136 ZNF263
Column: pone.0123047.s004.xlsx-Table_S3_C5_BP_trt_5_-_trt_0-Unnamed_781
Caption: Romer Biological Process gene set analysis comparing 5 mg/kg morphine (trt5) to control (trt0).(XLSX)  Click here for additional data file

Genes (6): ST8SIA4 STX5 TSC22D3 VCP ZNF143 ZNF274
Column: pone.0123047.s004.xlsx-Table_S3_C5_BP_trt_5_-_trt_0-Unnamed_782
Caption: Romer Biological Process gene set analysis comparing 5 mg/kg morphine (trt5) to control (trt0).(XLSX)  Click here for additional data file

Genes (6): STAB1 STX6 TTF2 VDAC1 ZNF146 ZNF281
Column: pone.0123047.s004.xlsx-Table_S3_C5_BP_trt_5_-_trt_0-Unnamed_783
Caption: Romer Biological Process gene set analysis comparing 5 mg/kg morphine (trt5) to control (trt0).(XLSX)  Click here for additional data file

Genes (6): STAT3 STX7 TWIST1 VDAC2 ZNF148 ZNF282
Column: pone.0123047.s004.xlsx-Table_S3_C5_BP_trt_5_-_trt_0-Unnamed_784
Caption: Romer Biological Process gene set analysis comparing 5 mg/kg morphine (trt5) to control (trt0).(XLSX)  Click here for additional data file

Genes (6): STATH STX8 TWIST2 VDAC3 ZNF157 ZNF345
Column: pone.0123047.s004.xlsx-Table_S3_C5_BP_trt_5_-_trt_0-Unnamed_785
Caption: Romer Biological Process gene set analysis comparing 5 mg/kg morphine (trt5) to control (trt0).(XLSX)  Click here for additional data file

Genes (6): STMN3 SUN2 TXNL4A VPS33B ZNF174 ZNF35
Column: pone.0123047.s004.xlsx-Table_S3_C5_BP_trt_5_-_trt_0-Unnamed_786
Caption: Romer Biological Process gene set analysis comparing 5 mg/kg morphine (trt5) to control (trt0).(XLSX)  Click here for additional data file

Genes (6): STS SYN3 U2AF1 VPS45 ZNF177 ZNF350
Column: pone.0123047.s004.xlsx-Table_S3_C5_BP_trt_5_-_trt_0-Unnamed_787
Caption: Romer Biological Process gene set analysis comparing 5 mg/kg morphine (trt5) to control (trt0).(XLSX)  Click here for additional data file

Genes (6): STX2 SYNJ1 UBE2V1 VPS4A ZNF189 ZNF354A
Column: pone.0123047.s004.xlsx-Table_S3_C5_BP_trt_5_-_trt_0-Unnamed_788
Caption: Romer Biological Process gene set analysis comparing 5 mg/kg morphine (trt5) to control (trt0).(XLSX)  Click here for additional data file

Genes (6): SUFU SYNRG UBN1 VPS4B ZNF202 ZNF367
Column: pone.0123047.s004.xlsx-Table_S3_C5_BP_trt_5_-_trt_0-Unnamed_789
Caption: Romer Biological Process gene set analysis comparing 5 mg/kg morphine (trt5) to control (trt0).(XLSX)  Click here for additional data file

Genes (6): SVIL SYT1 UBP1 VTI1A ZBTB18 ZNF396
Column: pone.0123047.s004.xlsx-Table_S3_C5_BP_trt_5_-_trt_0-Unnamed_790
Caption: Romer Biological Process gene set analysis comparing 5 mg/kg morphine (trt5) to control (trt0).(XLSX)  Click here for additional data file

Genes (6): SYK SYTL1 UBTF VTI1B ZNF24 ZNF423
Column: pone.0123047.s004.xlsx-Table_S3_C5_BP_trt_5_-_trt_0-Unnamed_791
Caption: Romer Biological Process gene set analysis comparing 5 mg/kg morphine (trt5) to control (trt0).(XLSX)  Click here for additional data file

Genes (6): SYTL2 TBXT UHRF1 WNK1 ZNF254 ZNF45
Column: pone.0123047.s004.xlsx-Table_S3_C5_BP_trt_5_-_trt_0-Unnamed_792
Caption: Romer Biological Process gene set analysis comparing 5 mg/kg morphine (trt5) to control (trt0).(XLSX)  Click here for additional data file

Genes (6): SYTL4 TAGLN UPF1 WNK4 ZNF263 ZNF593
Column: pone.0123047.s004.xlsx-Table_S3_C5_BP_trt_5_-_trt_0-Unnamed_793
Caption: Romer Biological Process gene set analysis comparing 5 mg/kg morphine (trt5) to control (trt0).(XLSX)  Click here for additional data file

Genes (6): TACR2 TAGLN3 UPF2 XK ZNF274 ZNF74
Column: pone.0123047.s004.xlsx-Table_S3_C5_BP_trt_5_-_trt_0-Unnamed_794
Caption: Romer Biological Process gene set analysis comparing 5 mg/kg morphine (trt5) to control (trt0).(XLSX)  Click here for additional data file

Genes (5): TAMM41 USF1 XPO6 ZNF281 ZNF76
Column: pone.0123047.s004.xlsx-Table_S3_C5_BP_trt_5_-_trt_0-Unnamed_795
Caption: Romer Biological Process gene set analysis comparing 5 mg/kg morphine (trt5) to control (trt0).(XLSX)  Click here for additional data file

Genes (6): TAP2 TBR1 USP39 XPO7 ZNF282 ZNHIT3
Column: pone.0123047.s004.xlsx-Table_S3_C5_BP_trt_5_-_trt_0-Unnamed_796
Caption: Romer Biological Process gene set analysis comparing 5 mg/kg morphine (trt5) to control (trt0).(XLSX)  Click here for additional data file

Genes (5): FYRD1 TBX1 UTF1 YKT6 ZNF345
Column: pone.0123047.s004.xlsx-Table_S3_C5_BP_trt_5_-_trt_0-Unnamed_797
Caption: Romer Biological Process gene set analysis comparing 5 mg/kg morphine (trt5) to control (trt0).(XLSX)  Click here for additional data file

Genes (5): TBX4 TCIRG1 VHL YWHAH ZNF350
Column: pone.0123047.s004.xlsx-Table_S3_C5_BP_trt_5_-_trt_0-Unnamed_799
Caption: Romer Biological Process gene set analysis comparing 5 mg/kg morphine (trt5) to control (trt0).(XLSX)  Click here for additional data file

Genes (5): TBX5 TCN1 VPS4B ZDHHC17 ZNF354A
Column: pone.0123047.s004.xlsx-Table_S3_C5_BP_trt_5_-_trt_0-Unnamed_800
Caption: Romer Biological Process gene set analysis comparing 5 mg/kg morphine (trt5) to control (trt0).(XLSX)  Click here for additional data file

Genes (5): TBX6 TCN2 VPS72 ZFYVE16 ZNF367
Column: pone.0123047.s004.xlsx-Table_S3_C5_BP_trt_5_-_trt_0-Unnamed_801
Caption: Romer Biological Process gene set analysis comparing 5 mg/kg morphine (trt5) to control (trt0).(XLSX)  Click here for additional data file

Genes (5): TCF12 TGFB1 WARS1 ZFYVE9 ZNF396
Column: pone.0123047.s004.xlsx-Table_S3_C5_BP_trt_5_-_trt_0-Unnamed_802
Caption: Romer Biological Process gene set analysis comparing 5 mg/kg morphine (trt5) to control (trt0).(XLSX)  Click here for additional data file

Genes (5): TCF15 TIMM17A XRCC6 ZBTB18 ZNF423
Column: pone.0123047.s004.xlsx-Table_S3_C5_BP_trt_5_-_trt_0-Unnamed_803
Caption: Romer Biological Process gene set analysis comparing 5 mg/kg morphine (trt5) to control (trt0).(XLSX)  Click here for additional data file

Genes (5): TCF21 TIMM17B XRN2 ZNF45 ZW10
Column: pone.0123047.s004.xlsx-Table_S3_C5_BP_trt_5_-_trt_0-Unnamed_804
Caption: Romer Biological Process gene set analysis comparing 5 mg/kg morphine (trt5) to control (trt0).(XLSX)  Click here for additional data file

Genes (107): A1BG A1CF A4GALT AAAS AADAC AARS1 AASS ABCA1 ABCA2 ABCA3 ABCB1 ABCB6 ABCB7 ABCC4 ABCD2 ABCD3 ABCG1 ABI1 ABL1 ABLIM1 ABRA ACADM ACD ACHE ACTA1 ACTB ACTL6B ACTN1 ACTN2 ACTR1A ACVR1 ADAM10 ADAMTS13 ADM ADRA2C ADRM1 AFTPH AGRN AIFM2 AKAP7 AKAP9 AKT1S1 ALS2 AMFR AMOTL1 AMPH ANAPC11 ANG ANLN ANPEP ANXA1 AP4B1 AP4M1 APC APC2 APEX1 API5 APPL1 APTX ARHGEF2 ARL8A ATP5F1A ATP6AP2 ATP6V0A4 ATP7A ATRX ATXN1 B4GALT1 BBS4 BCL10 BCL6 BCS1L BFSP2 BIRC5 BMF BUB1 CABP1 CABP4 CACNA1B CALR CAV3 CCDC88C CD160 CDH23 CDK8 CENPE CHEK1 CHEK2 CHRNA1 CLASP1 COL10A1 COPS5 CYCS DAD1 DDX23 EDF1 EPB41 HCN2 HNRNPA0 INTS11 ITGA1 KIF11 MCM3 MRPL10 MRPL42 MT-ND1 POLR1G
Column: pone.0123047.s003.xlsx-Table_S2_C5_CC_trt_5_-_trt_0-Geneset_genes
Caption: hippocampus following neonatal morphine exposure (MS5 vs. controls) and complete listings are provided in (**S2**)  Romer Cellular Component gene set analysis comparing 5 mg/kg morphine (trt5) to control (trt0).(XLSX)  Click here for additional data file

Genes (134): A4GNT AAAS AADAC ABAT ABCA2 ABCB11 ABCB6 ABCB7 ABCC4 ABCD3 ABI1 ABI2 ABI3 ABL1 ABLIM1 ABLIM2 ACADM ACE2 ACHE ACR ACTA1 ACTB ACTC1 ACTL6A ACTN2 ACTN4 ACTR1A ACTR1B ACVR1B ACVR1C ADAMTS5 ADRB2 AFTPH AGFG1 AIFM2 AIFM3 AIMP1 AKAP9 ALDH4A1 ALG3 ALMS1 ALS2 AMFR AMPH AMTN ANAPC4 ANG ANKH ANKRD27 AP1AR AP1G2 AP2S1 APBA1 APBB1 APC API5 APOB APPL2 AQP2 ARAP3 ARF6 ARID1A ARL8B ARRB1 ASH1L ATP2C1 ATP5F1B ATP6V0A4 ATP6V1B1 ATP7B ATRX ATXN10 B3GALT6 B4GALT1 BCAS2 BCL2 BIRC5 BNIP1 BNIP3 BTK BUB1 CABP4 CACNA1C CARD11 CBX1 CD24 CD63 CDC16 CDK5 CDK8 CDKN2AIP CDSN CDT1 CENPF CHEK2 CHMP1A CHRNA2 CLASP1 CLIC4 CLIC5 CLIP1 CLN6 COL11A1 COX15 CTNNA3 CYB5R3 DDOST DHX15 DLG4 DMD DYNLL2 DYRK1A ECPAS EIF3A ELF4 ENTPD4 EPB41L2 ERGIC2 FAU FIS1 GEMIN4 HCLS1 HNRNPA1 INTS1 ITGA10 KCNA1 KIF15 MCM7 MED1 MRPL12 MRPS11 NDUFA1 PPP1R9B TAF1
Column: pone.0123047.s003.xlsx-Table_S2_C5_CC_trt_5_-_trt_0-Unnamed_11

Genes (139): AADAC ABAT ABCA2 ABCA3 ABCB4 ABCB6 ABCB7 ABCB8 ABCC4 ABL1 ABLIM1 ABLIM2 ABRA ACAD11 ACE ACHE ACO1 ACTL6A ACTL6B ACTN1 ACTN2 ACTN3 ACTR1B ACVR2B ADAMTS9 ADRB2 AGGF1 AIFM3 AKR1B1 ALAS2 ALMS1 ALS2 AMFR ANAPC5 ANG AP1G1 AP1G2 AP1S1 APBB2 APOA1 APOB APPBP2 APPL1 APTX ARF6 ARFIP2 ARID1B ASH1L ATF6 ATP2A2 ATP5F1C ATP5PB ATP6V0A4 ATP6V1B1 ATP7A ATXN2 AURKA AZU1 B4GALT1 BAK1 BCL2 BNIP3 BSCL2 BST1 BUB1 BUB1B CACNA1D CAMK2N1 CARD11 CBX1 CBX5 CCR5 CD247 CD63 CD79A CDC16 CDC27 CDC40 CDH13 CDK5R1 CEP290 CETN1 CHEK1 CHMP1A CHRNA3 CIRSR CLDN1 CLIC1 CLIC5 CLN3 CLN5 CNFN COIL COL13A1 COX18 DDX19B DES DLG4 DMC1 DRD2 DSC1 EEA1 EFNA5 EIF3B EMG1 EPB41 ERAP1 ERC1 ERGIC3 FAAH FMR1 GLIS2 GYS2 HNRNPA2B1 INTS10 INTS11 ISG20 ITGA11 KCNA2 KIF23 KRTCAP2 LAMB1 LARGE1 LSM4 MCM3 MED11 MED21 MRPL23 MRPS15 MT-ND1 MYH6 NDUFA13 PDCD7 PEX1 POLA1 PPP2CA PSMC2 SDHAF3 TAF10
Column: pone.0123047.s003.xlsx-Table_S2_C5_CC_trt_5_-_trt_0-Unnamed_12

Genes (159): AARS1 ABCA1 ABCA7 ABCB7 ABCB8 ABCC1 ABCC4 ABCF2 ABLIM2 ABRA ACD ACOT1 ACOT4 ACP1 ACTA1 ACTB ACTL6B ACTN2 ACTN3 ACVRL1 ADAM10 ADAMTS13 ADM ADRB3 AFTPH AGPAT1 AGRN AIF1L AKAP9 ALAS2 ALS2 AMH AMOT ANKFY1 ANKRD27 ANP32A AP1G2 AP1S1 AP2S1 APC APLP1 APPL1 APPL2 ARFGEF2 ARFIP2 ARIH1 ASF1A ASPH ATG4A ATP2A2 ATP5F1A ATP5F1D ATP7A ATP7B ATP8B1 ATRX B4GALT1 BARD1 BAX BCAS2 BCKDHA BCL2 BIRC5 BNIP1 BNIP3 BRCA2 BUB1B BUB3 CABP1 CABP4 CACNA1E CAMK2N1 CAV1 CAV3 CBX5 CD207 CD24 CD63 CD79A CDC27 CDK1 CDK5 CERS1 CETN3 CHMP1A CHRNA4 CLASP1 CLDN1 CLDN10 CLN3 CLN5 CNTFR COL15A1 CORO1A CPSF6 CSTA CTNS CWC22 DCTN1 DDX19B DES DHCR7 DMD DMXL2 DNM2 DNMT3A DTNBP1 EDF1 EIF3C EIF5A ENTPD4 EPB41 EPB41L2 ERAP2 ERP44 ESPN FIS1 FOXC1 GAS1 GATAD2A GET3 GFAP GJA1 GNA14 GUCY1A1 GYS2 HNRNPF INTS12 ITGA2 KCNA3 KIF25 KRR1 LASP1 LRCH4 LSM6 MAGEE1 MAGT1 MAN1C1 MCM7 MED12 MRPL10 MRPL40 MRPL41 MRPS16 MYH7 MYOM1 NDUFA1 NDUFA2 NSRP1 P3H4 PEX11A POLR1C POLR2A PPP2CB PRPF8 PSMC3 PURA TAF11 WHRN
Column: pone.0123047.s003.xlsx-Table_S2_C5_CC_trt_5_-_trt_0-Unnamed_13

Genes (162): ABCA1 ABCA3 ABCB8 ABCC2 ABCC4 ABCF2 ABRA ACADM ACOT12 ACOT8 ACTA1 ACTB ACTC1 ACTL6A ACTN3 ACTR1A ADAM10 ADAMTS5 ADCY10 ADGRB1 AFTPH AGFG1 AGPAT2 AGRN ALMS1 AMOT AMOTL1 AMTN AMY2A ANG ANKRD27 AP1S1 AP2S1 AP3B2 AP3M1 AP3S1 APBB1 APC APEX1 APPL2 ARCN1 ARFIP1 ATF6 ATG3 ATG4B ATP5F1A ATP5F1B ATP5F1E ATP7A ATXN2 AURKC BCAR1 BCKDHB BCL10 BCL6 BMAL1 BNIP1 BNIP3 BRCA1 BUB1 BUB3 C7 CABP4 CACNA1F CAV2 CAV3 CD28 CDC40 CDK1 CDK5 CDK5R1 CENPC CERS1 CERS5 CFTR CHAF1A CHEK1 CHRNA6 CKAP5 CLASP1 CLDN10 CLDN11 CLN5 CNKSR1 COL16A1 COLQ CORO1A CRISP3 CTNS DDX23 DERL1 DHCR7 DLGAP5 DMBT1 DMC1 DMD DNMT3A DOCK4 DSP DYRK1A ECPAS EEA1 EIF3D EIF5A ELP3 EPB41L2 ERC1 ERCC1 ERCC8 ERP44 EZR FIS1 FN1 FURIN GHRL GJA8 GLE1 GNAI1 GOLGA5 GUCY1B1 GZMA H1-7 HCRT HDAC1 HNRNPH1 INA INTS2 ITGA3 ITLN1 KCNA4 KIF2C KRT19 LLGL1 LRPPRC LYPD3 MCL1 MED13 MRPL12 MRPL41 MRPL42 MRPS18A MYL3 MYOZ2 NDUFA13 NDUFA6 NHP2 NUAK2 OSTC PCNA PCSK7 PEX12 PHF5A PML POLR2A POLR2B PPP2R1A PSMC4 PURB SDHAF3 SGCA SNRNP200 TAF12
Column: pone.0123047.s003.xlsx-Table_S2_C5_CC_trt_5_-_trt_0-Unnamed_14

Genes (169): ABCA3 ABCA4 ABCC3 ABCD2 ABCD3 ABCE1 ACD ACOT6 ACOX3 ACTB ACTL6A ACTL6B ACTL7B ACTN4 ACTR1B ADAMTS9 ADAP2 ADCYAP1 AFTPH AGPAT3 AIMP1 ALG3 ALPP ALS2 AMTN ANG ANK3 AP2S1 AP4B1 APBB2 APH1B APPL1 APTX ARCN1 ARF6 ARID1A ARSB ATG4C ATP2C1 ATP5F1B ATP5F1C ATP5MC1 ATP7A ATP7B AURKC BARD1 BAX BCKDK BIRC5 BMPR1B BNIP2 BRCC3 BSCL2 C8A CACNA1C CACNA1G CADM1 CBY1 CCNT1 CD24 CD2AP CD3E CDC16 CDH1 CDK5R1 CENPA CENPE CEP57 CERS5 CHAF1B CHMP1A CHRNA7 CLASP2 CLDN11 CLDN12 CLN3 CNTROB COL10A1 COL18A1 COL4A2 COMT COPA CORO1A CROCC CTNS CTTN CUZD1 CWC22 DERL2 DHX15 DMD DNER DSN1 DST EFHC1 EGFR EIF3E EIF5A ELF4 ELP4 ENPP7 ERC2 ERCC4 EVL EVPL EZR FIS1 FOXC1 GJB1 GLE1 GNAS GOLGB1 GOPC GUCY2D GYPC GZMB HBA2 HDAC10 HNRNPH2 HSP90B1 ICA1 INTS3 IPO5 ITGA5 ITPR3 KATNA1 KCNA5 KIF3B KIN KRT1 KRT19 LAMP1 LAMP2 LARGE1 MACROH2A1 MAL MAPT MDGA1 MED14 MFN2 MRPL23 MRPL42 MRPL51 MRPS18C MYBPC1 MYL3 MYL4 MYO1A NDUFA2 NDUFA9 NEB NIFK NOC4L PEX13 POLA1 POLR1G POLR2B POLR2D PPP2R2A PRPF31 PSMC5 QSOX1 RB1 RPA1 RPN1 SDHAF3 SGCB SNRNP25 TAF13
Column: pone.0123047.s003.xlsx-Table_S2_C5_CC_trt_5_-_trt_0-Unnamed_15

Genes (172): ABCA4 ABCB1 ABCC5 ABCD4 ABCF2 ACTA1 ACTC1 ACTL6B ACTN2 ACTR2 ACY1 ADAP2 ADM AFTPH AGPS AIFM2 AKAP4 AKR1B1 ALDH4A1 AMFR AMOT AMPH ANGPT2 ANXA9 AP1G1 AP3B2 AP4M1 APBA1 APC APLP1 APPL2 ARAP3 ARID1A ARID1B ASH1L ATG4D ATG5 ATP5F1C ATP5F1D ATP5MC2 ATP7A ATP7B AZU1 B4GALT1 BABAM2 BBS4 BNIP1 BNIP3 BRCA1 BUB1 CACNA1H CADM3 CARD11 CASQ1 CD48 CD79A CDC20 CDK5 CDK6 CENPC CENPF CHRNB2 CHST2 CIRSR CLASP1 CLCN3 CLDN12 CLDN14 CLN3 COL11A1 COL1A2 COL4A3 COMT COPA COPB1 CROCC CTNNA3 CTNS CYTIP DDX19B DDX23 DERL3 DHX8 DMC1 DNAH9 DNER DTNBP1 ECPAS EIF3F EPC1 ERBIN ERCC2 ESPN FOLR3 FOXC1 GEMIN5 GJB2 GOLIM4 GPAT4 GRM7 GUCY2D GUCY2F GYPC GYS2 H1-7 HBB HDAC11 HMGB1 HNRNPK HPS4 IGF2R INTS4 IPO7 IST1 ITGA8 IVL KATNB1 KCNA6 KIF11 KIF3C KRT15 LAMA4 LAMP2 LAMP3 LAT LAYN MACROH2A2 MAN1C1 MAP1S MAPT MBTPS1 MDM2 MED16 MRPL40 MRPL51 MRPL52 MRPS21 MSTO1 MT3 MYBPC1 MYL5 MYO1A MYOM1 NAP1L1 NDUFA6 NDUFAB1 NECAB3 NEFH NHERF4 NOL6 NTNG1 NUFIP1 PEX14 PKHD1 POLR1G POLR2D POLR2E PPP2R3A PRPF8 PSMC6 PURA RER1 RGS19 RPA1 RPA2 RPN2 SGCD SHROOM2 SLU7 SNRNP40 TAF2 TNNC1
Column: pone.0123047.s003.xlsx-Table_S2_C5_CC_trt_5_-_trt_0-Unnamed_16

Genes (171): ABCB1 ABCB11 ABCD2 ABCF2 ACADM ACTB ACTG1 ACTN3 ACTR3 AFM AFTPH AGFG1 AGXT AIFM2 AIFM3 ALS2 AMH AMPH ANG ANGPTL1 ANP32E AOC3 AP1G2 APBA1 APPBP2 APTX ARCN1 ARF6 ARID1B ARID4A ATP5F1D ATP5F1E ATP5MC3 ATP6V1B1 ATP7A ATP7B ATXN10 B4GALT1 BBS4 BCAR1 BCL10 BET1 BGN BIRC5 BNIP3L BRCC3 BSCL2 BUB1B CACNA1S CAV3 CCDC88A CD247 CD55 CDC27 CDC42BPA CDK5R1 CDKN2A CENPE CHRNB3 CHST4 CLASP1 CLASP2 CLDN14 CLDN15 CLIP2 CLOCK COL13A1 COL3A1 COL4A4 COPA COPB1 COPB2 COX18 CS CTTN CYLC1 CYP2A6 DBNL DDX25 DHRS9 DNAI2 EFTUD2 EIF3H EIF5A ENOX2 ERCC1 ERCC3 EVL EZR GEMIN6 GFRA2 GHRL GJD3 GLE1 GRIN1 GRK2 GUCY2F GYS2 H1-7 HBD HDAC2 HNRNPL ICA1 INTS5 ITGA9 KATNB1 KCNB2 KDELR1 KIF11 KIF4A KIF5A KLHDC3 KPNA1 KRT17 LAMB1 LAMP3 LASP1 LDLRAP1 LIMA1 MACROH2A1 MAGEE1 MCL1 MED17 MRPL41 MRPL52 MRPL55 MRPS22 MTX2 MYH9 MYL3 MYL6 MYL6B MYO1C MYO7A MYOZ2 NAE1 NAP1L2 NDUFA9 NDUFB6 NEFL NOP10 NRSN1 NTNG2 OCRL PCSK7 PDIA4 PEX16 PKHD1 POLA1 POLR2E POLR2J PPP2R3B PPT1 PSMD1 PURB RAB14 RAD51 RHCG RPA3 RPAIN RRP9 SCUBE1 SGCE SGMS1 SI SNRNP48 SPTA1 STT3A TAF4 TFIP11 TNNI3
Column: pone.0123047.s003.xlsx-Table_S2_C5_CC_trt_5_-_trt_0-Unnamed_17

Genes (176): ABCB11 ABCB4 ACADS ACD ACTC1 ACTL7A ACTR1A ADGRB1 AGGF1 AGT AIFM2 AIFM3 AKAP6 AKAP9 ALAS2 AMACR AMOT AMTN ANAPC11 ANGPTL2 ANP32E AP1AR AP1S1 APP APPL1 ARCN1 ARFGEF2 ARFIP2 ARHGEF2 ARID1A ARID4A ASIC2 ATP5F1E ATP5MC1 ATP5PO ATXN2 AVPR1A AZU1 BABAM2 BEST1 BIRC5 BMAL1 BNIP3 BRCA2 BUB3 CACNA2D1 CALR CASP7 CBX5 CD248 CD79A CDC23 CDC42BPB CDK1 CDKN2AIP CENPF CHRNA1 CHRNB4 CLDN15 CLDN16 CLIP1 CLN3 COL15A1 COL4A2 COL4A5 COPB1 COPB2 COPE CTTN CYFIP1 CYP2A6 CYP2C19 DBT DCTN2 DDX6 DERL1 DLG4 DNALI1 DOLPP1 DRC4 EDF1 EIF3I ERCC4 ERCC5 GAS2 GEMIN2 GEMIN7 GFRA3 GHSR GLE1 GUCY2D HBE1 HDAC3 HMGB2 HNRNPR IL2RB INTS6 IPO5 ITGAD KCNC1 KIF5B KNL1 KNTC1 KPNA3 KRT18 LAMB2 LAMP2 LASP1 LAYN LCK LLGL1 MACROH2A1 MACROH2A2 MAGEE1 MAN1A1 MCL1 MED18 MFN2 MRPL42 MRPL55 MRPS11 MRPS28 MTSS1 MYL5 MYL6B MYL9 MYO7A NAP1L3 NDUFAB1 NDUFS1 NEB NEFM NEXN NF2 NPM2 NPTN NRAP OPA1 OTX2 PCDH15 PDE4A PDIA5 PEX19 PKHD1 POLR1C POLR2J POLR2L PSMD10 PTPA PTPRC QSOX1 RAB14 RAB3A RAB7A RCC1 RFC1 RHCG RPA4 SCEL SF3A2 SGCG SGMS2 SHROOM2 SLC17A5 SLC22A12 SMC3 SOD1 SP100 SPTAN1 STT3B SYK SYTL1 TAF5 TIMM50 TNNT2 ZCRB1
Column: pone.0123047.s003.xlsx-Table_S2_C5_CC_trt_5_-_trt_0-Unnamed_18

Paper: PMC4386824 (part 36 of 41)
